Source: Rummagene, which extracts columns of genes from supplementary tables. Genes are given as human symbols even where the study used another organism, and not in the table's order.

Genes (8): CD2AP LRBA ERBB2 SORBS1 DNAH14 EPB41L2 DOCK1 PLD1
Column: 12943_2019_Article_1098.nxml--Homogenous_mRNA
Caption: Among 2582 highly expressed circRNAs, **1**  12 circRNAs with high expression levels and significant fold changesCD2APDNAH14DOCK1EPB41L2ERBB2KIAA1804LRBAPLD1SORBS1

Paper: PMC6868820
